Paper: PMC10540365
Source: Rummagene, which extracts columns of genes from supplementary tables. Genes are given as human symbols even where the study used another organism, and not in the table's order.

Column: 13059_2023_3060_MOESM12_ESM.xlsx-Table_S11-1_F2pigs-Liver-Unnamed_20
Caption: for dominance effects. For example, among suggestive significant pig eQTLs, there are 11,596 and **12**  Additional file 12: Table S11. Summary of pleiotropic eQTLs (Table S11-1, F2 pigs liver genes expression; Table S11-2, F2 pigs muscle genes expression; Table S11-3, HS rats amygdala genes expression; Table S11-4, HS rats heart genes expression; Table S11-5, amygdala transcripts expression; Table S11-6, heart transcripts expression; Table S11-7, HS mice hippocampus gene expression; Table S11-8, HS mice liver gene expression; Table S11-9, HS mice lung gene expression). Lines in bold indicate cis-eQTLs
Genes (1275): AADAT AASS ABCA1 ABCB1 ABCB10 ABCB6 ABCC10 ABCD3 ABCG2 ABHD14A ABHD14B ABI1 ABI2 ABI3BP ABTB3 ACACB ACADM ACAT1 ACBD6 ACO2 ACOT13 ACOX1 ACSF2 ACSL3 ACSM5 ACTN4 ADA ADCY4 ADCY9 ADGRE1 ADGRG1 ADH4 ADHFE1 ADRA1A AGL AGPAT3 AGPS AGT AGTRAP AGXT2 AIF1L AK1 AK2 AK3 AKAP13 AKR1C2 AKR1C4 AKR1E2 ALAD ALB ALDH18A1 ALDH1B1 ALDH1L1 ALDH5A1 ALG14 ALG2 ALG6 ALPL AMACR AMN1 AMY2B ANGEL1 ANK1 ANKDD1B ANKRD10 ANKRD39 ANO6 AP4M1 APCS APIP AQP9 ARCN1 ARG2 ARHGAP25 ARHGAP31 ARHGAP42 ARHGDIA ARHGDIB ARIH1 ARL11 ARL2BP ARL6IP1 ARL8A ARMC7 ARPC5 ASAH2B ASAP2 ASB1 ASB13 ASGR1 ASNSD1 ASPG ATF4 ATG4C ATL3 ATOSA ATP11A ATP1A1 ATP23 ATP2B1 ATP5F1D ATP5MJ ATP6V0E1 ATPAF2 ATRX ATXN1 ATXN10 AUH AURKAIP1 B3GALT5 B4GALNT2 B4GALT5 B4GALT7 BACH1 BAG1 BAIAP2L2 BBS4 BCCIP BCKDK BCL2L15 BCO2 BHMT2 BIN1 BLCAP BLVRA BMP2K BMPR1A BOK BPHL BRD3 BRI3 BUB3 BUD13 C10orf88 C11orf24 C19orf12 C1D C1QTNF4 C1orf21 C1orf210 C1orf50 C1orf52 C2CD3 C6orf132 C6orf89 C7orf25 C8A C8B C8orf58 C9 CA2 CACNA2D1 CADPS2 CAGE1 CALML4 CALU CAMK1D CAMSAP2 CANX CAPG CAPNS1 CASP3 CASP7 CASP8 CAVIN3 CBR1 CBR3 CCDC124 CCDC167 CCDC24 CCDC28B CCDC30 CCDC50 CCDC91 CCL4 CCM2 CD200R1 CD247 CD36 CD4 CD53 CD59 CD83 CDC123 CDC40 CDC42EP1 CDC42EP3 CDC42EP4 CDC42SE2 CDH1 CDH5 CDHR5 CDIPT CDK10 CDK20 CDK4 CDK5RAP3 CDK6 CELF2 CENPB CENPH CEP20 CEP290 CERS4 CES1 CFAP126 CFAP298 CFAP43 CFAP68 CFDP1 CFI CGGBP1 CHD2 CHD8 CHFR CHL1 CHORDC1 CHPT1 CHST15 CIAO3 CIMIP4 CLDN1 CLDN12 CLDN15 CLEC16A CLEC18A CLIP1 CLN3 CLPB CLU CMTM3 CNNM4 CNOT1 CNOT11 CNP CNTROB COG2 COG7 COL21A1 COMMD10 COQ2 CORIN CORO6 COX11 COX15 COX19 COX4I1 COX7C CPB2 CPNE3 CPOX CPSF3 CPT2 CPXM2 CRACDL CRIPT CRISPLD2 CRLS1 CRP CSRP2 CTDSPL CTDSPL2 CTNNA2 CTNS CTSC CTSD CTSL CUTA CWC15 CWC25 CXCL12 CXCL14 CXCL16 CYB5D2 CYB5R1 CYB5R3 CYC1 CYCS CYP2B6 CYP2C18 CYP2C9 CYP2D6 CYP2J2 CYP3A4 CYP4A11 CYP4F3 CYP7B1 CYS1 DAB1 DAG1 DAO DBT DCAF5 DCPS DCTN5 DDC DDI2 DDO DDX1 DDX11 DDX56 DECR1 DEF6 DENND11 DENND2B DEPDC7 DEXI DGAT2 DHDH DHPS DHRS1 DHRS9 DLGAP4 DMP1 DMTN DNAH2 DNAJB13 DNAJC11 DNAJC12 DNAJC18 DNAJC25 DNAJC7 DNAL4 DNPEP DNTTIP2 DOC2A DOCK5 DPF3 DPP3 DPP7 DPY19L3 DPY30 DPYD DPYS DSC2 DTNB DTNBP1 DUSP10 DUSP22 DYRK3 ECH1 ECHDC2 ECHDC3 EDF1 EDRF1 EEF1G EEIG2 EFCAB11 EFNA1 EGFR EID1 EID2 ELMOD3 ELOVL6 EMG1 ENOSF1 ENPEP ENPP1 ENPP3 ENPP4 ENPP6 ENTPD4 EPB41L1 EPRS1 ERAP1 ERCC3 ERCC5 ERG ERGIC3 ERMARD ESD ESRP1 ETFRF1 EVI2A EXOC1 EXOC2 EXOC4 EXOSC7 EXOSC9 F10 F13B F2RL2 F5 F7 FAABTP FAAH FADS1 FADS6 FAM107B FAM114A1 FAM149A FAM168B FAM180A FAM220A FAM234A FAM241B FAM81A FAM8A1 FANCF FANCG FBLN1 FBP2 FBXL4 FBXO22 FBXO5 FCHSD2 FCSK FDXACB1 FGD3 FGD4 FGD6 FGF11 FGL1 FHIP1B FLRT2 FLVCR1 FMO3 FN1 FNDC1 FOXJ3 FOXK2 FOXRED1 FRMD4A FRRS1 FSCN2 FTCD FUOM FURIN FUT4 FUT8 FYB2 FYN GALNT2 GAN GASK1A GBA1 GBA3 GCLM GEMIN6 GFM1 GFUS GGT5 GHR GIMAP1 GIMAP7 GLB1L GLG1 GLRX GLYAT GMNN GMPR GNE GNPNAT1 GOLGA3 GOLM1 GPC1 GPHN GPN1 GPNMB GPR39 GPX1 GRAMD2B GRB14 GRIP1 GRK5 GRPEL2 GSAP GSR GSTA1 GSTA4 GSTM1 GSTM3 GSTO1 GSTP1 GSTZ1 GTF2F2 GUSB GZMH H2BC12 HAAO HABP2 HACL1 HADHA HAUS3 HDHD2 HDHD3 HDIP1 HEATR1 HECTD2 HENMT1 HERPUD1 HGFAC HGSNAT HIBADH HID1 HIGD2A HIPK1 HLA-DRA HLA-DRB1 HMBOX1 HMGCL HNRNPA1 HNRNPDL HNRNPL HOMER2 HOOK3 HPGD HS2ST1 HS3ST2 HSD11B1 HSD17B11 HSD17B12 HSD17B13 HSD17B14 HSD17B2 HSD17B4 HSDL2 HSP90AA1 HTATIP2 HTRA1 HYI HYKK IAH1 ICA1 ICAM3 IDNK IDO2 IER3IP1 IFFO2 IFITM3 IFT80 IGF1R IL10RA IL17B IL18 IL18BP IL33 IL6R ILF2 ILRUN INHBC INPP5A INPPL1 INSR INTS7 INVS IRAK4 IRF6 ISLR ISOC1 ITGA1 ITGA6 ITGB1 ITGB5 ITIH1 ITIH3 ITPK1 ITPRIPL2 IVD JAK2 JARID2 KATNA1 KATNB1 KAZALD1 KCMF1 KCNMA1 KCTD2 KDELR1 KDM3B KDM6A KHK KIAA0930 KIAA1191 KIFC3 KIN KIT KITLG KLHL27 KLHL3 KLHL8 KLHL9 KMO KMT2C KMT5A KNOP1 KPNA1 KPNA5 KRT10 KYAT3 L3HYPDH L3MBTL3 LACTB LAMB1 LAMB3 LARGE2 LARS1 LBP LCLAT1 LCMT1 LDAH LDLR LETM1 LGALS8 LHPP LIMA1 LIMCH1 LMF1 LPGAT1 LRRC8E LRRN3 LSG1 LSM3 LTBP1 LTBP2 LTO1 LY75 LYPD1 LYSMD3 LYZ LZTFL1 MAN1B1 MAP3K13 MAPRE1 MARCO MARVELD3 MAT2A MATR3 MBNL3 MBOAT7 MBTD1 MC2R MCAT MCM7 MCM8 MCTS1 MED13L METTL27 METTL8 METTL9 MFHAS1 MGAT2 MICU2 MIMS2 MKKS MKNK1 MLEC MMAB MMADHC MMD MMRN2 MOCS1 MOCS2 MOCS3 MOGAT1 MPEG1 MPHOSPH8 MPLKIP MPZL2 MR1 MRE11 MRPL16 MRPL18 MRPL32 MRPL42 MRPL43 MRPL48 MRPL58 MRPL9 MRPS14 MRPS18B MRPS18C MRPS27 MRPS31 MRPS5 MS4A7 MSRA MSRB2 MT1A MT3 MTFP1 MTHFD1L MTHFR MTIF3 MTMR7 MTOR MTPN MTRR MTURN MUC13 MUC5B MUL1 MVK MYBPC1 MYL12A MYL12B MYO16 MYO19 MYRIP N4BP2L1 NAA20 NAALADL1 NADSYN1 NAGA NAPRT NAXD NAXE NBAS NCALD NCSTN NDEL1 NDFIP2 NDUFA7 NDUFB8 NDUFC2 NDUFS2 NDUFV3 NEK4 NEMP1 NF1 NF2 NFATC1 NFIA NFKBIB NFRKB NFU1 NFX1 NHEJ1 NHLRC1 NID1 NIFK NIPSNAP1 NIPSNAP3B NKD1 NKIRAS1 NLE1 NLN NME6 NMNAT1 NMRK1 NOC2L NOL7 NOPCHAP1 NPHP3 NPNT NPR1 NPRL2 NR2F1 NRAP NRN1 NRP1 NSMAF NSMF NTN1 NUBP1 NUBP2 NUBPL NUCLEOLIN NUDT21 NUDT22 NUDT8 NUDT9 NUFIP1 NUP133 NUP50 NUP54 NUP98 NUTF2 NYNRIN OAZ3 ODC1 OGDH OGDHL OLA1 OLFM1 OLR1 OSTF1 OXSM P2RX4 PACS1 PACSIN2 PAFAH2 PAGR1 PALM2AKAP2 PAPLN PARP11 PARP3 PARP4 PBLD PBX1 PCSK6 PCYOX1 PCYT2 PDCD11 PDE3B PDE9A PDGFRB PDK1 PDSS1 PDZK1 PECR PEX19 PEX2 PFDN5 PFN2 PGAP4 PGAP6 PGM1 PHACTR2 PHKG2 PHLDB1 PHYH PHYHD1 PIGY PINX1 PIP5K1C PIPOX PITPNM2 PITRM1 PLA2G6 PLAAT3 PLAC9 PLBD1 PLCB1 PLCD1 PLD3 PLEKHH1 PLEKHJ1 PLPP3 PLTP PLXDC2 PM20D1 PMEPA1 PMM1 PMS2 PMVK POC5 POGLUT1 POLDIP2 POLG2 POLL POLR1C POLR1D POLR2C POLR2J POLR3H PON1 PON2 PON3 POSTN PPA2 PPARD PPFIBP2 PPIL2 PPM1F PPM1H PPME1 PPP1CC PPP1R12A PPP1R16A PPP1R1B PPP1R35 PPP2CB PPP4C PRCC PRDM4 PRIM2 PRKCD PRKD3 PRKRA PRMT6 PROC PRPF31 PRPF38A PRPF8 PRR3 PSMD1 PSMD14 PSMD9 PTGES PTGFRN PTGR2 PTGR3 PTPRF PTS PUSL1 PXDC1 PXMP4 PYGL PYY QDPR QPCT QPRT QSOX1 QTGAL R3HCC1L R3HDML RAB13 RAB17 RAB28 RAB4A RABEP1 RAC2 RACK1 RAD51D RAI14 RAMAC RANBP1 RAPGEF6 RARRES1 RARRES2 RASEF RASSF6 RBBP5 RBKS RBM45 RBP5 RCAN1 RCN1 RCN2 RCOR3 RDH11 REEP4 REEP5 REEP6 RELL1 REXO1 RFESD RFNG RFX4 RGL1 RGS18 RGS5 RGS6 RHBDL2 RHBG RHOF RIDA RIF1 RIPK1 RNASEH2C RNF114 RNF13 RNF38 RNF39 RNF5 RNF8 RNLS ROBO2 RPAP2 RPL24 RPL27 RPL29 RPL31 RPL37A RPL9 RPLP2 RPP40 RPS13 RPS27 RPUSD1 RRAS2 RRM1 RRP9 RSPH4A RSRP1 RSU1 RTCA RWDD3 RWDD4 S100A16 SAA1 SAC3D1 SARAF SART3 SAT2 SAYSD1 SCAF8 SCARB2 SCCPDH SCFD2 SCLY SCP2 SDC2 SDC4 SEC23A SEC24A SEC31A SEC61B SEL1L SELL SERAC1 SERGEF SERHL2 SERINC2 SERPINA11 SERPINA3 SERPINA5 SERPINA6 SERPINB1 SERPINB6 SERPINF2 SERPING1 SETD4 SETX SFT2D2 SFXN1 SGF29 SGPL1 SGSM3 SH3BGRL2 SH3TC1 SHISA3 SHMT1 SHTN1 SIGLEC5 SIRT3 SKAP2 SLC12A4 SLC13A3 SLC16A12 SLC17A3 SLC22A1 SLC22A15 SLC25A13 SLC25A14 SLC25A17 SLC25A19 SLC25A20 SLC25A26 SLC25A32 SLC26A11 SLC2A8 SLC33A1 SLC33A2 SLC35B2 SLC38A4 SLC38A7 SLC39A4 SLC39A8 SLC3A2 SLC41A3 SLC45A2 SLC46A1 SLC46A3 SLC4A10 SLC5A10 SLC5A4 SLC66A1 SLC66A2 SLC66A3 SLC71A1 SLC7A2 SLC8B1 SLX1B SLX4IP SMARCA2 SMARCD2 SMARCE1 SMG1 SMIM1 SMIM19 SMIM8 SMN2 SMPD1 SMPDL3A SMU1 SMYD4 SNAPC5 SNCAIP SNRK SNRPB SNTB1 SNX10 SNX14 SNX20 SNX25 SNX4 SOD2 SORL1 SOX13 SPATA7 SPCS2 SPCS3 SPINK2 SPP2 SPR SPRYD7 SPTSSA SRC SRFBP1 SRP68 SRP9 SRRM1 SS18L2 ST8SIA1 STAM STIMATE STK25 STK3 STON2 STRIP1 STX12 STX4 STX8 SUB1 SUCLG2 SUCNR1 SUGCT SULT1A1 SULT2A1 SURF1 SURF4 SUSD3 SUZ12 SVIL SYNGR1 SYS1 SYTL1 SZT2 TACC2 TAF1B TAP2 TARP TAT TATDN1 TAX1BP3 TBC1D10B TBC1D22A TBCC TBCK TDRP TENT2 TEPSIN TES TESK2 TF TGIF1 TGM2 TGOLN2 THBD THBS3 THOC5 THOC6 THUMPD1 THYN1 TIGAR TIGD1 TIMELESS TINAG TKTL2 TLCD4 TLR1 TLR2 TLR3 TM2D1 TM7SF2 TMCC1 TMEM123 TMEM144 TMEM167B TMEM209 TMEM245 TMEM267 TMEM38B TMEM52B TMEM59 TMOD3 TMT1A TMT1B TNFAIP1 TOB1 TOLLIP TOM1L1 TOMM34 TOR1AIP2 TOR1B TPCN1 TPM1 TPMT TPP2 TPRG1L TPST2 TPT1 TRAP1 TRIM38 TRIM45 TRIML1 TRIP11 TRMT10B TRMT13 TSEN15 TSN TSPAN12 TSPAN3 TSPAN9 TTC17 TTC38 TTC8 TTLL12 TUFM TUFT1 TUT7 TXN2 TXNDC15 TXNL4A TYW3 UBA5 UBE2D1 UBE2G2 UBE2QL1 UBXN8 UCP2 UFC1 UFM1 UGT2B11 UGT2B17 UGT8 UPB1 UQCC3 UQCC6 UROS USE1 USP24 VAMP1 VAMP4 VAV3 VCAM1 VMA12 VNN1 VPS26A VPS33B VPS35L VPS39 VSTM4 VTI1A WDFY1 WDFY3 WDFY4 WDR43 WDR45B WDR91 WHAMM WWP1 WWTR1 XAF1 XRCC2 YAE1 YIF1A YIPF1 YJU2B YPEL2 YTHDC2 YWHAQ ZC3H11A ZCWPW2 ZDHHC24 ZDHHC3 ZEB2 ZFAND2A ZFP90 ZFYVE19 ZFYVE21 ZNF133 ZNF148 ZNF33B ZNF354A ZNF511 ZNF618 ZNF624 ZNF672 ZNF687 ZNF706 ZPR1 ZUP1 ZZZ3

Column: 13059_2023_3060_MOESM12_ESM.xlsx-Table_S11-2_F2pigs-Muscle-Unnamed_20
Genes (1167): AARS2 ABCA8 ABCB6 ABCC10 ABCD3 ABI1 ABITRAM ABLIM1 ABR ACAD8 ACADM ACADSB ACAT1 ACBD6 ACOT2 ACOX1 ACP6 ACSM5 ACTL6B ADA ADAMTS1 ADCY6 ADCY9 ADGRG1 ADHFE1 ADSS2 AFAP1L1 AFF1 AGPAT1 AGPAT2 AGPS AGT AGTRAP AHCY AHNAK AIDA AK2 AKAP13 AKAP7 AKR1C2 AKR1E2 ALAD ALDH4A1 ALDH5A1 ALDH9A1 ALG14 ALG2 ALG6 ALKBH4 ALPK1 ALS2CL AMOTL1 AMY1A AMY2B ANGEL1 ANK3 ANKHD1 ANKIB1 ANKRD23 ANKRD39 ANO6 ANXA5 ANXA8 AOX1 AP1G2 AP2B1 AP2S1 AP4M1 AP5Z1 APTX AQP7 ARCN1 ARG2 ARHGAP18 ARHGAP24 ARHGAP25 ARHGAP31 ARHGDIA ARHGDIB ARHGEF33 ARID1B ARIH1 ARL1 ARL15 ARL2 ARL2BP ARL6IP1 ARMC6 ASAH1 ASB1 ASB13 ASB4 ASNS ASPSCR1 ATG12 ATG4C ATIC ATL3 ATOX1 ATP13A2 ATP1A1 ATP23 ATP5F1B ATP5F1D ATP5MJ ATP5PB ATP6V0E1 ATP6V1A ATPAF1 ATPAF2 ATXN1 AURKAIP1 AVEN AVIL B4GALT7 BAALC BAD BAG1 BAG2 BAIAP2L2 BCKDK BCL2L15 BCO2 BCS1L BEND5 BFAR BIRC3 BMP6 BNIP3 BORCS5 BPHL BRD3 BRI3 BRMS1L BROX BTBD2 BUB3 C10orf88 C18orf21 C19orf12 C19orf53 C1D C1QBP C1QTNF3 C1QTNF4 C1orf50 C21orf91 C2orf76 C6orf89 C7orf25 C8orf58 CA2 CA3 CA4 CANX CAPN2 CAPNS1 CASP2 CAV3 CAVIN3 CBR1 CCDC107 CCDC12 CCDC124 CCDC28B CCDC43 CCDC66 CCDC90B CCL23 CCL26 CCNY CD247 CD53 CD59 CDADC1 CDC123 CDC14A CDC40 CDC42EP1 CDC42EP3 CDC42EP4 CDH13 CDK20 CDK4 CDK6 CEBPD CEBPG CELF2 CENATAC CENPB CEP192 CEP290 CES3 CETN3 CFAP298 CFAP68 CFDP1 CGGBP1 CHCHD5 CHD2 CHD8 CHFR CHMP1A CHPT1 CIAO3 CIITA CKS2 CLDN7 CLEC16A CLMB CLN3 CLN6 CLP1 CLU CMBL CMTM3 CNIH4 CNNM4 CNOT1 CNP COA5 COG4 COMMD10 COPS8 COPZ2 COQ2 CORO6 COX19 COX4I1 COX7C COX8A CPED1 CPNE3 CREBZF CREG1 CRIM1 CRY2 CSK CSNK1A1 CSTB CTDSP2 CTDSPL CTDSPL2 CTSB CTSC CTU1 CUEDC1 CUL4A CWC25 CXCL12 CYB561A3 CYB5R1 CYC1 CYP2B6 CYP4F3 CYRIA CYS1 CZIB D2HGDH DAG1 DAPK2 DBNL DCLK1 DCPH1 DCPS DCTN5 DDRGK1 DDX10 DDX17 DDX54 DDX56 DECR1 DENND10 DEXI DGAT1 DGKE DHDH DHPS DHRS1 DIAPH1 DISP1 DMAC1 DNAJB13 DNAJC11 DNAJC25 DNAJC5 DNPEP DNTTIP2 DOC2A DOCK9 DPH3 DPYD DTNB DTNBP1 DUSP10 DUSP29 DUSP3 DYNC1LI1 DYNC2LI1 DYNLT1 DZIP1 EAPP ECH1 ECHDC1 ECI2 EDIL3 EDNRA EEF1AKMT1 EEF2K EEIG2 EEPD1 EFCAB7 EFNA1 EID1 EIF2AK4 EIF5 ELMOD3 ELP2 EMG1 ENHO ENOPH1 ENPP1 ENPP4 ENTPD4 EOGT EPHX1 EPHX2 ERAP1 ERG ERG28 EXOC2 EXOC4 EXOC7 EXOSC7 F2RL2 FAABTP FABP4 FAM107A FAM13B FAM162A FAM204A FAM220A FAM234A FAM32A FAM78A FANCG FBP2 FBXO22 FBXO45 FBXW2 FBXW4 FCAR FCN2 FCSK FDFT1 FGD3 FGF11 FH FHIP1B FHIP2B FIP1L1 FKBP15 FLVCR1 FMO1 FNDC1 FNTB FOXJ1 FOXJ3 FOXRED1 FRMD4A FRMD4B FRYL FTL FUCA1 FURIN FUT4 FUT8 FXYD6 GALNT15 GAN GANC GAREM2 GBA1 GCAT GCK GCLM GEMIN5 GEMIN6 GFM1 GFOD1 GFRA2 GFUS GGA2 GGH GHR GLO1 GMPR GNE GNG10 GNL1 GNPAT GNPDA1 GOLGA3 GPBP1L1 GPD1L GPER1 GPHN GPN1 GPNMB GPX1 GPX2 GPX7 GRHPR GRIN3A GRPEL2 GSK3A GSKIP GSTM1 GSTM3 GSTO1 GSTP1 GSTZ1 GTF2B GTF2F2 GTPBP10 GZMB H2BC12 H3C1 HABP2 HACD2 HACL1 HCRT HDAC10 HDAC3 HEATR1 HERPUD2 HFM1 HGSNAT HIGD2A HINT1 HINT3 HIPK2 HJV HLA-DQA2 HLA-DRA HLA-DRB1 HMBOX1 HNMT HNRNPA1 HNRNPDL HNRNPL HPDL HPN HSD17B12 HSD17B4 HSP90AA1 HTATIP2 IAH1 IBA57 ICA1 IDH2 IDNK IFFO2 IFNGR1 IFT80 IGF2 IGFBP6 IGHMBP2 IKZF5 IL1A ILF2 IMP4 INPP5A INPP5E INPPL1 INVS ISLR ISOC2 ITGA6 ITIH5 JAK2 KATNA1 KCMF1 KCTD15 KDELR1 KIAA0930 KIAA1143 KIAA1191 KIF2A KIF3C KIF6 KIFC3 KIN KIT KLF8 KLHDC4 KLHDC8B KLHL9 KMO KNOP1 KPNA1 KRCC1 KRT10 KYAT1 LACTB2 LAP3 LARP4B LCMT1 LCN2 LDLR LFNG LGI4 LHPP LIMCH1 LIMS1 LIN7B LIPC LMF1 LPIN1 LRATD1 LRIG3 LRMDA LRRC14 LRRC42 LSG1 LSM3 LTO1 LY6E LYSMD2 MAD1L1 MAF1 MANBAL MAP3K12 MAP3K8 MAPK14 MAT2B MATR3 MAVS MBNL3 MBOAT7 MCAT MCM6 MCM7 MCM8 MCOLN2 MCTS1 MED27 MED9 METTL22 METTL26 METTL27 MFAP2 MGMT MICOS10 MICU2 MIF4GD MIMS2 MKRN1 MKRN2 MLEC MLIP MLX MMADHC MOCS2 MOG MORC3 MOSMO MPC2 MPLKIP MPV17L2 MR1 MRE11 MRM2 MRPL10 MRPL13 MRPL18 MRPL21 MRPL23 MRPL28 MRPL32 MRPL33 MRPL42 MRPL45 MRPS10 MRPS11 MRPS14 MRPS18B MRPS18C MRPS9 MSI2 MSRB2 MT1A MT2A MTA1 MTAP MTCH1 MTDH MTFP1 MTHFD1L MTMR7 MTX1 MUL1 MXRA7 MYG1 MYL12A MYL12B MYO19 MYOC MYOZ3 MYRIP N4BP2L1 NAA15 NAA20 NAA30 NADK2 NAGA NAGK NANOS1 NAV1 NAXD NAXE NCAPD2 NCSTN NDUFAF1 NDUFB2 NDUFB8 NDUFV3 NEBL NECAP1 NEDD1 NEK6 NEXN NFE2L1 NFIA NFKBIB NFU1 NFX1 NFYC NGLY1 NHERF1 NHLRC1 NHLRC2 NID1 NIPSNAP3B NLE1 NME2 NME6 NMNAT1 NOC2L NOL7 NOPCHAP1 NPC2 NPHP1 NPM3 NPNT NPRL2 NQO2 NR2F1 NRAP NRAS NRDE2 NRP1 NSRP1 NT5DC2 NT5DC3 NT5M NUBP1 NUBP2 NUBPL NUCLEOLIN NUDT13 NUDT15 NUDT21 NUDT22 NUDT3 NUFIP1 NUP133 NUP50 OAS1 OAS2 OAZ3 OCA2 ODC1 ODF2L OGFOD3 OLR1 OPTN OSBPL2 OSTF1 OXSR1 P2RX5 PAAF1 PACC1 PACS1 PAFAH1B3 PAGR1 PAK1 PAK3 PALM2AKAP2 PALMD PAPOLA PARK7 PARP4 PARVB PAX8 PC PCDH1 PCM1 PCYT2 PDCD11 PDCD6IP PDCL PDE10A PDE3B PDE4A PDE4DIP PDE9A PDF PDGFRB PDPN PEMT PERP PEX19 PEX2 PEX6 PFDN5 PGAP4 PGAP6 PGM1 PHKG1 PHKG2 PHYH PHYHD1 PIGS PIGY PINX1 PIP4K2A PIP5K1C PITPNM2 PLA2G6 PLCD1 PLEKHB1 PLEKHG3 PLRG1 PM20D1 PMEPA1 PMM1 PMS2 PMVK PNKD PNPO POGLUT1 POLB POLE4 POLL POLR1D POLR2C POLR2G POLR2J POLR2K POLR3B POLR3H POMGNT1 PON3 PPA2 PPIL2 PPME1 PPP1CB PPP1CC PPP1R8 PPP2R1A PPP2R5C PPP3CB PPP4C PPP6C PRCC PREPL PRIM2 PRKAG3 PRKCQ PRKD3 PRPF31 PRPF8 PSMB10 PSMD11 PSMD14 PSME1 PTDSS1 PTER PTGR1 PTP4A1 PTPN4 PTS PUSL1 PXMP4 PYCR3 PYGO1 QDPR QRICH1 QSOX1 QTMAN RAB10 RAB11FIP2 RAB14 RAB28 RAB29 RAB2A RAB3GAP1 RAB3GAP2 RABEP1 RABGAP1 RAC2 RAE1 RAI14 RAMAC RAMP1 RANBP1 RANBP2 RARB RARRES1 RBBP5 RBCK1 RBL2 RBM14 RBM17 RBM18 RBM24 RBM45 RC3H2 RCBTB1 RCN2 RCOR3 RCSD1 RDH11 REEP5 RERE REST REXO1 RFC2 RFC5 RFESD RGS3 RGS5 RHBDD2 RHNO1 RHOBTB2 RIF1 RILPL1 RMND1 RND3 RNF13 RNF14 RNF144B RNF34 RNF38 RNF5 RNF8 RNPEP ROBO2 RPAP3 RPL18A RPL24 RPL26 RPL27 RPL31 RPL35 RPL36 RPL37A RPL9 RPLP2 RPN2 RPP40 RPRM RPS13 RPS19 RPS23 RPS27 RPS6KC1 RRAGC RRAS2 RRBP1 RRM1 RRM2B RSF1 RTCA RTCB RTRAF RUSC2 RWDD3 RWDD4 S100B SACS SAFB2 SAMM50 SART3 SAT2 SAYSD1 SCAI SCARB2 SCFD2 SCLY SCO1 SCRN2 SCUBE3 SDC4 SEC23IP SEC24A SEC31A SEC61B SELENOW SENP5 SERHL2 SERINC2 SERPINB1 SERPINB6 SETMAR SGCB SIK2 SIK3 SIRAL1 SKA3 SKP1 SLC16A10 SLC16A14 SLC25A14 SLC25A19 SLC25A24 SLC25A26 SLC33A2 SLC35B2 SLC35F5 SLC37A4 SLC38A2 SLC38A4 SLC3A2 SLC47A1 SLC4A7 SLC5A10 SLC5A4 SLC66A2 SLC66A3 SLC7A2 SLC8B1 SLC9A2 SMAD3 SMARCA2 SMARCD2 SMG1 SMIM19 SMIM20 SMIM8 SMN2 SMPDL3A SMU1 SMYD1 SNAPC5 SNRK SNRNP35 SNRNP48 SNTB1 SNX14 SNX22 SOD2 SON SOX13 SPCS2 SPCS3 SPI1 SPOCK2 SPRYD7 SPTSSA SRFBP1 SRP19 SRP9 SRR SRRM1 SRSF7 SRSF9 SSH2 SSNA1 SSR1 ST3GAL6 STAC STAM STAM2 STIM1 STIP1 STK25 STMN1 STX12 STX4 SUCLG2 SUDS3 SUMF2 SURF1 SYCP3 SYNC SYNGR2 TACC2 TADA2A TAF7 TARS2 TATDN1 TAX1BP3 TBC1D10B TBC1D7 TBCC TCAF1 TCEANC2 TCF25 TCFL5 TCIRG1 TCOF1 TCP1 TCP11L2 TECR TENT2 TEPSIN TEX261 TFPI2 TGM2 TGS1 THBD THBS2 THNSL2 THOC6 THOC7 THUMPD1 THYN1 TIGAR TIGD2 TIMELESS TIMP2 TJP2 TK2 TKFC TKTL2 TLCD4 TM2D1 TM4SF1 TMA16 TMCC1 TMCC2 TMEM106C TMEM123 TMEM126A TMEM139 TMEM167B TMEM183A TMEM210 TMEM245 TMEM267 TMEM38B TMEM50A TMEM59 TMEM68 TMEM98 TNNT1 TNNT2 TOB1 TOMM20 TOMM34 TOR1AIP2 TPGS2 TPI1 TPP2 TPST2 TRAK1 TRAP1 TRAPPC11 TRAPPC9 TRIM32 TRIM45 TRIM54 TRIML1 TRMT10B TRMT2A TRPT1 TRUB2 TSN TSTD2 TTC13 TTC9 TTLL1 TTLL12 TTN TUBA1B TUBA4A TUBG1 TXNDC15 TXNDC17 TXNDC9 TXNL4A TYW2 TYW3 UBAP1 UBE2D1 UBE2G2 UBE2H UBFD1 UBR2 UBXN2B UCP2 UEVLD UFM1 UFSP2 ULK1 UQCC3 UQCC6 URGCP USE1 USH1C USP18 USP2 USP24 USP5 USP54 UTP6 UXS1 VAMP1 VAMP4 VEZT VIPAS39 VMA12 VPS13B VPS16 VPS28 VPS33B VPS35L VPS37A VPS41 VSTM4 WAC WDFY3 WDFY4 WDR20 WDR26 WDR46 WWP1 WWTR1 YBX3 YIF1B YME1L1 YPEL2 YWHAQ ZC3H11A ZCCHC7 ZDHHC14 ZEB2 ZFAND2A ZFP90 ZFTRAF1 ZNF148 ZNF232 ZNF251 ZNF30 ZNF33B ZNF354A ZNF511 ZNF568 ZNF593 ZNF596 ZNF655 ZNF687 ZNF784 ZNRF1 ZZZ3

Column: 13059_2023_3060_MOESM5_ESM.xlsx-Table_S4-1_F2pigs-Unnamed_3
Caption: Using suggestive genome-wide significance thresholds, the AD Model detected 3**5**  Additional file 5: Table S4. Descriptive statistics, effect classification and consequence annotation of all significant QTL detected by AD Model in F2 pigs (Table S4-1), HS rats (Table S4-2) and HS mice (Table S4-3). (Rows with -log10(P)values of ADvsA Model > 5 are in red, rows where -log10(P)values of AD Model > 6 are in blue.)
Genes (83): ABR ACO1 ADCK1 ADGRD2 ARL5B ARPP21 ASXL1 ATXN7L3 AURKB C1QTNF7 CACNB2 CDK8 CENPE CLDN23 CPQ CRADD DDX39B DZIP1 EDAR EMCN ENPP7 FAM184B FBXO38 FKBP5 GABRB1 GPM6A GPR139 GRIA4 GSTA1 ILRUN IP6K3 KCNH8 KCNS2 LHFPL3 LRRN2 MALRD1 MAP2K6 METTL16 MSRB3 MTHFD1L NCALD NUDT3 PBX3 PHKG1 PKHD1 PLA2G5 PLPPR5 PPID PPP2R2B PRIM2 PRKG1 PRKN PROX2 PRP4K PTPN14 QTGAL RAB44 RFWD3 RPA1 RXFP1 SCFD2 SCPEP1 SH3PXD2A SHANK2 SLC41A2 SLC7A14 SNX7 SPATA18 SPIN1 STAT4 TAPT1 TEC TESPA1 THRB TLL1 TNRC6B TOR3A TUBA8 USP6NL ZFPM2 ZNF451 ZNF507 ZNF648

Column: 13059_2023_3060_MOESM6_ESM.xlsx-Table_S5-1_Pleio-QTLs_F2pigs-Unnamed_4
Caption: QTL hotspots (18 in pig, 9 in rat, and 9 in mouse; Additional file **6**)  Additional file 6: Table S5. Summary of novel pleiotropic QTLs detected by AD model within each population. (Different shared QTL regions are separated by graey background and the rows with red numbers indicate novel QTLs where -log10(P)values of ADvsA Model > 5)
Genes (8): ARL5B ATXN7L3 ILRUN PHKG1 SLC7A14 TNRC6B TOR3A ZFPM2
